Gene lists read by software from the paper's tables and supplementary files (Rummagene). Names were converted to human gene symbols, whatever the organism studied; row order is not kept.

Genes (312): ABCC3, ABHD2, ACTB, ADIRF, AGR2, AKR1C3, ALDOA, ANKRD36C, ANXA1, ANXA10, ANXA4, ANXA5, APOC1, APOE, AREG, ARGLU1, ARL6IP1, ARPC1B, ARPC3, ATP1A1, ATP1B1, ATP5F1B, ATP5MC3, ATP5ME, AXL, BBLN, BCAP31, BHLHE40, BIRC3, BLVRB, BRI3, BST2, C3, CAPN8, CAPS, CCN2, CCT6A, CD164, CD24, CD55, CD59, CD74, CD81, CD9, CDA, CEACAM5, CEACAM6, CFB, CFTR, CHCHD2, CIRBP, CKLF, CLDN10, CLDN18, CLIC1, CLIC3, CLU, CMPK1, CNPY2, COL1A1, COL1A2, COL3A1, COMT, COX5A, COX6A1, COX7C, COXFA4L3, CRIP1, CST6, CTSD, CTSE, CTSS, CXCL14, CYBA, CYP3A5, CYSTM1, DCBLD2, DDIT4, DEFB1, DEPP1, DMBT1, DSG2, DUOX2, DYNLL1, EEF1B2, ELF3, ELOB, EREG, ETS2, FAM3C, FLNA, FLNB, FN1, FXYD2, GAPDH, GATM, GCC2, GDI2, GOLM1, GPRC5A, GPX2, GSTK1, GSTP1, H2AJ, H2AZ2, HBB, HES1, HLA-DRA, HLA-DRB1, HMGA1, HMGCS1, HSP90B1, HSPA8, HSPB1, HSPD1, IFI27, IFITM1, IFITM3, IGFBP3, IL32, INS, ISG15, ITGA3, ITGB1, ITGB4, KCNK1, KLF6, KLK6, KRT18, KRT19, KRT7, KRT8, KRT81, KTN1, LAMA3, LARP6, LCN2, LDHA, LDHB, LDLR, LGALS1, LGALS4, LIMA1, LMO4, LMO7, LTBP3, LY6D, LY6E, LYPD2, LYPD3, LYZ, MDH2, MDK, MGST1, MIA, MICALL2, MIDN, MLF2, MMP1, MMP7, MRPL51, MRPS24, MT-ATP8, MT-CO1, MT-ND1, MT-ND2, MT-ND3, MT-ND4, MT-ND4L, MT-ND5, MT1X, MT2A, MUC1, MUC13, MUC5AC, MUC6, MUCL3, MXD1, MYL12B, MZT2B, N4BP2L2, NACA, NET1, NFIA, NME2, NOP53, NUCLEOLIN, OLFM4, PCSK1N, PDIA3, PDIA6, PFN1, PGC, PHB1, PHB2, PHGR1, PHLDA1, PI3, PIGR, PKM, PLAAT3, PLAAT4, PLAT, PLAU, PLP2, PLXNA1, PMEPA1, PPIA, PPIB, PPP1R14B, PRAP1, PRSS2, PSCA, PSMA2, PSMA7, PSMB1, PTGES3, RAMP1, RAN, RANBP1, RASA1, RBM17, RBP4, REG1A, REG4, RNASET2, RPL10, RPL10A, RPL13A, RPL18, RPL31, RPL34, RPL35, RPL36, RPL4, RPL6, RPL7A, RPLP0, RPLP1, RPN2, RPS10, RPS12, RPS15, RPS26, RPS27, RPS27L, RPS28, RPS6, RPS7, RPSA, S100A2, S100A4, S100A6, SAA2, SARAF, SAT1, SDF2L1, SEC11A, SEC61G, SERPINA1, SERPINA3, SET, SLC12A2, SLC3A1, SLC4A4, SLC6A14, SMIM22, SNCG, SNRPD1, SORBS2, SPINK1, SPP1, SPTBN1, SSR4, SULF2, SULT1C2, SYNE2, SYTL2, TALDO1, TCF7L2, TCIM, TCN1, TFF1, TFF2, TFF3, TFPI, TGM2, THBS1, TIMP1, TKT, TLE5, TM4SF1, TM9SF3, TMC5, TMEM238, TMSB4X, TNC, TNFRSF12A, TPI1, TSC22D3, TSPAN3, TUBA1B, TUBB, TUBB4B, TXNIP, UBE2S, UQCRQ, WFDC2, YBX3, ZFP36, ZFP36L1, ZFP36L2
Column: mmc2.xlsx-SupplementalData1-Unnamed_6

Paper: PMC12283900
